Paper: PMC11942511
Source: Rummagene, which extracts columns of genes from supplementary tables. Genes are given as human symbols even where the study used another organism, and not in the table's order.

Column: ijerph-22-00418.nxml-Table_5-Hydrogen_Sulfide
Genes (15): BLVRB, FECH, GATA1, HMOX1, HBZ, HBG1, HBA2, HP, HBE1, ALB, HMOX2, GPX3, KLF1, NFE2, HBG2

Column: ijerph-22-00418.nxml-Table_5-Unnamed_4
Genes (8): SHMT1, BHMT, SHMT2, MTR, CTH, CBS, MAT1A, MAT2A
